Gene lists read by software from the paper's tables and supplementary files (Rummagene). Names were converted to human gene symbols, whatever the organism studied; row order is not kept.

Genes (7): GAPDH ICAM1 KDM6A KDM6B KLF2 KLF4 VCAM1
Column: cells-10-02548.nxml--Gene_Name

Paper: PMC8534226
